Paper: PMC7447854
Gene lists read by software from the paper's tables and supplementary files (Rummagene). Names were converted to human gene symbols, whatever the organism studied; row order is not kept.

Column: bsr-40-bsr20200437.nxml--Symbol
Caption: as the core enriched genes by GSEA included a number of important antioxidant genes (**Table 1**)  GSEA leading edge analysis identified the indicated genes as being the core enriched genes which included a number of important antioxidant genesCCSGLRX2GLRX3GPX1GSRLPOMPOMSRAMT1GMT1HMT1MMT2ANXNL1PRDX2PRDX4PRDX6SOD3TXNDC11TXNDC17TXNDC2TXNDC8TXNDC9TXNL1TXNL4ATXNRD1TXNRD2
Genes (26): PRDX6, GSR, NXNL1, GLRX3, TXNL4A, PRDX4, LPO, CCS, TXNRD2, MT1H, MPO, TXNL1, TXNDC11, PRDX2, TXNDC2, MT2A, MT1G, TXNDC17, GLRX2, TXNDC8, MSRA, TXNRD1, GPX1, TXNDC9, MT1M, SOD3
